Paper: PMC3256182
Source: Rummagene, which extracts columns of genes from supplementary tables. Genes are given as human symbols even where the study used another organism, and not in the table's order.

Column: pone.0029821.s001.docx-0-Gene_name
Caption: Mascot score. Of the 379 identified proteins, 301 were characterised in the Uniprot Knowledgebase (**Table S1**)  List of bile duct-derived bile proteins identified by mass spectrometry including additional information on predicted protein characteristics. (DOCX)  Click here for additional data file
Genes (286): FN1, CFI, CLIC1, C1S, CNDP2, LRG1, MRPL3, H2AC13, TFF2, ANXA5, CP, HP, HPX, CELA2A, TPM1, PTGR2, LYZ, AMY2A, NME2, ENO2, CELA3B, ANXA4, S100A9, DPP4, YWHAB, HBB, PGLS, SORD, SERPINB6, RPS27A, PGAM1, TKT, C4A, BLVRB, SERPINA3, ICAM1, PGK1, AK1, PRDX1, GC, AMBP, SERPINA1, HSPE1, CA1, CLU, RAB1A, CFH, ABCB5, FBP1, RAB11B, TCN1, HSPA5, SELENBP1, ITIH2, HRG, EEF1A1, CORO1A, AFM, CANX, B2M, MMP8, PRSS3, TPI1, PLA2G1B, ANXA11, PARK7, PKLR, SOD2, PI15, AKR1C2, ALB, AKR1C1, TTR, MUC5B, AKR1C3, PDIA4, NT5E, SAA4, FGA, LIPF, ERP29, ALDOA, PON1, APOD, MME, A1BG, ANXA2, PLS3, ITIH4, ATP6V1A, CBR1, APOE, CD5L, GDI2, FABP1, GSTP1, TXNRD1, HNRNPA2B1, KRT8, APOA1, LASP1, ACTN4, SUCLG2, ADGRG6, LNPEP, S100A6, CDH1, PSME1, SFN, CTSB, A2M, CDHR2, CKAP4, RTN4RL2, MMP7, LUM, RPSA, HBA1, ERLIN2, PTGR1, ADH1B, ACTA1, GPRC5C, AZGP1, ACADS, PLA2G7, IL6ST, CEACAM1, F11R, CPB1, ARPC5L, ABCB4, KRT10, CFB, ACTB, ENO1, RAB8B, ARHGDIA, PEBP1, PSME2, PRDX6, LGALS3BP, ALDH9A1, VNN1, ALDH1L1, TF, AMY2B, HSPA8, ERP44, H2AC18, LDHA, ITGA1, TXNDC12, CAPN1, NME1, POTEE, FGB, PDCD10, AKR1C4, PTPN1, CD163, MMP9, ANPEP, APRT, TMPRSS6, ALDH1A1, SLC44A4, APOH, SERPING1, SOD1, KRT1, HSPB1, KRT9, HBG2, ENPP7, RAB35, ORM2, LGALS3, PDIA3, CAT, SERPINA5, GSN, GAPDH, HBD, APOA4, C4B, CMPK1, APCS, NDUFS3, LCN2, CES1, CTSD, CHMP4B, PNLIP, HRNR, GGT1, S100A8, PLG, GPC1, P4HB, IFI6, AGT, ARFRP1, GSS, ECM1, GFPT1, CPA1, SERPINB1, SERPINA6, PGD, LTF, STOM, PRDX2, OGDH, PIGR, CRYZ, S100A4, LDHB, RAB15, LMNB2, CD14, HSP90AB1, PYGB, CST1, HPRT1, CEACAM6, PRSS1, LCP1, HSP90AA1, CFHR1, SERPINF2, BLVRA, TRAP1, ANXA13, NRP1, H3C1, TPM3, ITGB1, CA2, PRDX4, CTSZ, C9, MUC6, CELA3A, FGG, ABCB11, ALPL, SERPINA4, PRDX3, APEX1, MDH1, LMNA, RPLP0, CALM1, GP2, FAM151A, GHR, ORM1, PLS1, PPA1, CLEC3B, CAPZB, KNG1, IDH1, KRT2, C4BPA, ACTR1B, HSPA1A, XPNPEP1, TAGLN, CPA2, MYH9, FN3K, C3, ECHS1, LGALS4, EEF2, CELA2B, AHSG, FCGBP, ATRN, AKR1A1, ITIH1, APOB, PHB1, CPM
